Paper: PMC11702439
Source: Rummagene, which extracts columns of genes from supplementary tables. Genes are given as human symbols even where the study used another organism, and not in the table's order.

Column: CAM4-14-e70530-s001.xlsx-HCT116_Oxa_vs_DMSO-Gene
Genes (1514): RBM14, FAM171A2, CTSV, METRN, MANEAL, MAPK4, PHF19, RHOBTB1, TMEFF1, HSPA4L, ANXA10, ASTN2, INSYN1, WNT3A, CALHM2, GRIN2C, NAT16, CYP1B1, NKX6-1, ABCC6, SPARC, SLC25A48, PAX2, UBA7, EFCAB10, PHYHIP, CDKN1A, CHD9NB, CRYBG2, NRM, CXCR2, PRR11, EBI3, HPX, LHX2, SRPX2, FZD9, FANCA, DNAH6, APBB1, ZNF695, HMGB1, MYT1, H2BC21, FAM20C, ZNF704, SUSD3, CRIP1, HOXD3, ZNF703, TMEM68, GADD45G, SPIB, PLK2, SPC25, CCDC61, FANCG, NES, CIP2A, AKR1C2, PODNL1, CISH, HMCN2, ACAA2, ATG12, MX1, ZNF367, TLCD4, RAD9A, LBX2, SLC25A10, SLC38A10, TEX19, SHOX2, GPR155, LCP1, PLTP, GJB3, PCSK9, SPP1, ELAPOR1, HROB, B3GALT4, MAP3K20, TUBB4B, PHTF1, APOLD1, PASK, ADRA2B, IL21R, IL10RA, MAN1C1, DEK, SRGAP3, DNMT1, COL20A1, ATF3, CBX2, KCNK7, VPS13C, IRF7, DERA, ZMYND10, TPPP, CDCA3, ADAMTS6, TRIP13, MMS22L, BCOR, SLC25A41, BCL2, MAPK8IP2, SH3PXD2A, IFITM10, MSH4, AKR1B10, DPYSL3, TMEM121, SBSN, VEGFD, ADRB1, CMBL, NCAPD2, GINS1, MYORG, ZMAT3, HBA2, XRCC3, ZNF519, RTN4RL2, CHAF1A, MCM4, FANCB, GPRC5D, SMPD1, WDFY4, CACNA1C, GPR37, NPIPB6, PTGER4, CCDC85A, CLIC3, FBXL16, GAS1, KISS1R, TMPO, AURKA, SLC26A4, RGS16, ITGA1, ITPKA, NAV2, LOXL3, IQGAP2, ESAM, RBBP8NL, PIM1, TNS2, UBE2S, H2AZ1, ECHDC3, SERPINB9, GPR146, FIGNL1, LCN15, TTLL7, IL18R1, DCHS1, MED16, TAS2R5, PCDHAC1, ATAD5, B4GALNT1, TSHZ1, BAIAP3, NUPR1, AKR7A3, OIP5, IFI6, SPMIP1, EFNB1, TNFRSF10D, PANK1, JMJD7, GGH, MATN2, EFR3B, ANXA2R, RASGEF1C, RPS27L, EDN1, ACER2, FAM81A, CENPA, ANKRD2, DPY19L1, TOP2A, TRABD2A, ALDH1A3, CLDN5, CLIP4, PEDS1-UBE2V1, E2F8, CCR10, GATA2, HSPA6, TAF9B, CHAD, GATA6, RFC4, DMGDH, KIF20A, SESTD1, MCC, KLHDC7A, SRD5A3, CDC25B, KLK7, MBOAT2, CCDC18, STARD8, ADAM11, EMP1, BAHCC1, FBLN1, IFRD1, HPGD, PRIMA1, PTAFR, FOXO6, CDKN2A, FAS, BLNK, CDKN3, HLA-F, WDR62, MBLAC1, ZFP36L1, TWIST1, SHH, MYLK2, CAV1, DSC3, NEURL3, TLCD2, LMO4, DZIP1L, ZBTB8B, SLC7A6, CHEK1, FEN1, GPR87, REXO5, PRKAB1, NOTCH4, ZNF600, MSI1, HAS2, FZD8, BARX2, ATP6V0A4, SCN5A, GPAA1, PTGS1, ENTREP2, CFAP119, HOXA13, EBP, BCL11B, BUB1B, NRTN, TENT5C, EFCAB11, TGFB1I1, RNASE4, COL12A1, DLGAP5, STX1B, POU2F3, ABCA12, H1-10, DYNC2I2, DNA2, RUMY1, NRGN, MGAT5B, NRSN2, TCF19, RAD51, ORC1, TTK, NCAPH, TMPRSS4, CHRM1, NEK2, NT5M, TXNDC16, INSIG1, ALOX5, GFI1, CYP3A7, KIAA0319, WDR76, TUBB, PPP2R3B, CSPG5, PRTFDC1, TP53INP1, PSRC1, MCM3, BORA, CBS, TMEM238, GPRASP1, IGFBP5, NFATC2, NGFR, UBALD2, SCN3B, SLC44A5, OLFML2B, ADAMTS16, TLR3, PRKAB2, PLCB2, MAP3K6, KIF7, DNM3, LRP3, MYO1A, UBR7, SCUBE1, LCK, NEIL3, CFAP45, CEP72, SPHK1, EMP2, SMIM38, C11orf52, KMT5C, SHCBP1, HPN, ARFRP1, SAP30, KIF22, CCND3, SDC4, SLC30A1, GDA, DSN1, DSCC1, CEP85L, SULF2, SYNM, B3GAT2, ZNF530, CLCN1, LGALS7B, FRAT1, DEPDC1B, KLHL22, EGR1, FMNL1, SIX3, GPSM3, ADAMTS15, RAPH1, RTEL1, CHAF1B, CARHSP1, GAS2L3, PHGDH, OAS3, MRPS6, H1-2, MAP3K3, ZNF79, RFC2, LIMS2, UHRF1, EFNB2, TIMELESS, KLK1, APBA1, BMP6, CENPV, VWF, LIG1, ISG20, APOC1, UBE2T, RFC3, NEDD4, ADAMTS2, BOLA1, IFI27L1, C16orf86, VIPR1, H4C15, MYB, PKN3, PDLIM3, GLI2, BRCA2, CYP46A1, POU6F1, VILL, GPER1, NADSYN1, CCNB1, FAM222A, TLE4, ID3, SASS6, HAUS4, CKAP2L, SPDL1, BCAR3, CRLF1, COMMD4, PRR36, MPP2, SCN1B, C1orf159, SYNGR4, MAD2L1, MXD3, MRO, FSCN2, NYNRIN, KIF15, OXTR, SDR16C5, SULT1C2, KCNJ5, FRMPD2, EPS8L3, SACK1A, ARL14EPL, SP8, NEMP1, TNFSF15, DRAM1, NANOS1, CRYM, DHX58, HCN4, VASH2, DHRS13, CITED4, HOXA4, ADM5, TMEM117, MN1, PIR, NRG1, NCALD, MTMR11, EBF2, C1R, RRM2B, ABTB3, NUDT8, TCF7L1, RIMBP3B, KIFC1, CHST13, PSTPIP2, RIMKLA, MUC2, RHOD, PAG1, DCLK2, EPHA4, DIO3, IFFO2, BEAN1, ACHE, FOS, EZH2, OPN3, JADE1, XDH, ZNF214, DGKA, ATP2A3, HAT1, CCM2L, UBE2C, SERPING1, PLD6, SLC1A4, SBK3, MANSC1, CAV2, TACC3, DPP4, PSMB9, CCDC150, WEE1, NIBAN3, KRTAP2-3, TBXAS1, KANK2, FLG, TMEM266, NOXO1, EFNA2, LCT, PPP1R1B, TAP1, TUBA1B, NTNG2, SAP25, NUCB2, SEMA6C, SMAD6, MBOAT1, COCH, HYPK, FGD5, MEX3D, BRME1, SCARA3, NCAPD3, VWA7, CENPQ, IGSF3, LAMA1, HNF4G, SERPINF1, PDE11A, ZIC2, EGFL7, LZTS1, ASCC3, SAMD11, NIBAN1, ISCU, ANXA6, TAS1R3, NKX2-1, RAB7B, OLFM1, NFATC4, HSD3B7, CDIP1, KLHL30, GPRC5C, IL1R1, MAMLD1, MT2A, ISL1, STMN1, SERPINE1, FNDC10, ALPG, FANCI, GPRIN3, KIF12, STIL, DTL, PDZD2, GINS3, PIP5K1B, GSDMD, KLK5, LTBP2, DUT, LGALS1, SHROOM1, SYTL4, ERFE, RIPOR2, LGI3, MAN1A1, SGK3, LRRC75A, S1PR5, ARL4D, TECR, EFCC1, CEP128, CDKN2C, PAQR4, SLC68A1, PRIM2, SLC39A8, TGFB2, C21orf58, CHRD, ATXN3, PRDM16, PLEKHG2, CHADL, CLSPN, QPRT, PIMREG, CTHRC1, CDC7, ARHGEF40, LOXL4, LIPE, F5, PCDH19, TEDC2, KLK4, RGS5, RNF144A, SYNPO, CD14, FAAP100, GP1BB, SEMA6B, SORCS2, CENPU, DDIT4L, NOS2, LRRCC1, WNT6, POLE, MB, KIF11, LYPD6, CACNA1I, CACNA1G, EGR3, CENPM, KCNMB4, NDC80, TMEM145, CAPN15, NXPH4, ARRDC4, SYNE2, RPP25, GABRQ, ENPP1, FOXL1, TRIM22, IFFO1, F3, ZWINT, BACH2, TMEM200B, LRRC4B, MIS18A, KRT15, ACBD7, RPL3, BARD1, HINT2, TP73, TRIAP1, MCM8, UNC5A, MEIS3, REEP1, RND3, SOX18, PRKAR2B, GTSE1, RAB27A, SPEF1, HAUS7, ETV1, GALNT5, HMGN2, TGFBR3L, LAMP3, ZNF561, CITED1, CD68, ZCCHC12, CBFA2T3, BDH1, HOXA3, RHBG, BSN, ASNS, SUV39H1, BST2, IDH2, SYT5, VWA1, EGR2, LYPD3, MT1X, NHSL1, ACOT11, SPAG4, TUBB3, RACGAP1, GASK1A, SGK1, FAM161A, SRR, DNAJC9, PEG10, EAF2, PCK2, EPHA2, CEP112, SERPINB5, S100A4, OTX1, EME1, SANBR, LTC4S, TNFRSF10C, DUSP9, PXMP2, NCAPG, ICAM1, TFR2, CYGB, EFHD1, MSH2, SOWAHC, TLE3, BTBD19, IL17C, H2BC11, LCN12, MKI67, ADORA1, SLC16A13, DMBT1, NECTIN4, SACK1E, RUMY4, RAB15, NOTUM, GJB5, PLAG1, RND2, ZSWIM5, MAPK8IP1, COL4A1, CD82, LMF2, CYSRT1, RUNDC3B, CCDC15, HIPK4, MELK, LAMA3, MTFR2, CCHCR1, ALS2CL, SUGCT, CPA4, MCM2, WNT5B, RHOV, PLA2G4D, RRM2, NPIPB8, GRK6, CORO2B, TBCD, PGAP1, CPNE2, GAL3ST1, GCAT, MACC1, CBR3, POLQ, CRABP2, TNFRSF11A, PLCXD2, ZDHHC12, BCL2L12, ANKRD29, ANKRA2, DHFR, XRCC2, SELL, LRRC26, PTCHD4, LIPT2, HELLS, ARMH4, KHK, PTPRR, SELENBP1, DONSON, MYBL2, KLRG1, PABIR3, TNFRSF10B, LDLRAD1, ITGA2B, CENPC, MDK, TRPM6, H6PD, CYS1, DIAPH3, CCNA2, CHRM4, CCNE2, IQCC, HECW2, CNTNAP2, LMCD1, PBX3, VGF, DISP3, CSRP1, CYP4F3, HAPLN3, SNED1, POGLUT3, HPCAL4, GGT6, GALNT13, ALDH3B2, IQANK1, POLD1, CCDC90B, ERICH2, CDC45, SLF1, GABBR2, EVL, SYNC, FXYD6, PPDPF, ANXA3, ERCC6L, ABR, MACROH2A2, JSRP1, CACNA1D, TFCP2L1, GSTA4, INCENP, C5orf34, CDCA8, DNAI3, VIM, CLDN2, SMAD9, SLC44A2, LIMCH1, DNMT3B, APOBEC3B, MMP11, FOXD2, ZGRF1, SELENOP, OLFML2A, PITX2, B4GALNT3, C8orf82, SOWAHA, CSNK1G1, C1QL4, ANG, SKA1, RADX, NCAPH2, ST6GALNAC2, PCLAF, PBX4, KRT222, LYPD5, EPHB6, SPC24, FN1, TIPE3, ZFP36L2, ARHGAP11A-SCG5, MTBP, MAFA, PAOX, SAMD4A, SCX, CENPW, FNDC4, HAUS5, SLC2A3, KLK10, SARDH, SLC25A1, PCOLCE, C18orf54, CNTRL, ACOX2, YBX2, SLC31A2, RHBDL3, NCMAP, PLXNB3, ACE, KLF12, ANXA8, CEP55, CMTM1, ZNF273, HES4, RGS12, EFNA4-EFNA3, IL22RA1, ANKRD36C, AK7, PHLPP1, ARSJ, FIBCD1, FCRLB, RIMBP3, ARHGAP11A, TTC28, TMEM61, AGPAT2, PMAIP1, DYNLT4, TNFRSF19, CDC6, C1QTNF2, GDF15, TNNI2, MYH16, C2CD4C, LMNB2, DHRS3, MCM7, MCM5, GINS2, DCK, ESPL1, LRP11, TLCD3B, KIF21B, PACSIN1, H2BC5, TMEM221, VWA5A, MYH7B, FOXM1, INPP5D, ACADS, TERT, SPTB, CEMIP, CENPK, HMMR, DTYMK, LAMA2, PTTG1, ENTPD8, CPAP, POLH, ARHGAP30, PAPLN, ARHGAP11B, TTC9, TTPA, FA2H, TLX3, ETS2, ATOH8, TRAF2, SYT8, ACVRL1, ANKRD44, AURKB, HASPIN, CHRNA5, H2AX, DEPDC1, STOX1, FMNL3, ARHGAP33, BLM, CEBPA, SESN1, SYP, MND1, CHD5, GPR15, SCMH1, TMEM63B, MYBL1, CDC20, CGNL1, SNX10, CENPP, DUSP14, GRID2IP, PRTN3, MUC19, PALM3, RTN2, HIRIP3, SMCO4, RAD54B, TRAIP, ZNF443, MCUB, PREX1, GOLT1A, SCN4A, TENM3, MDGA1, DQX1, CDC42EP5, LPXN, SAMD1, RINL, IRX4, SMC2, POC1A, TIGAR, GREB1L, GLB1L, C16orf95, ABCA1, ESRRB, IRX3, ESCO2, NKX1-2, ATP2C2, PRR15L, EDAR, WNT7A, SOCS1, BRIP1, SERTAD4, KIF18A, WDR3, SLC6A17, CDCA5, C1orf21, PLK4, TUBB4A, MMP25, PTGER2, HTR1D, FOXC1, KCNQ1, CENPI, RPA3, E2F2, SLC19A1, FAM110A, CNTLN, ACP3, TMEM97, KRTAP3-1, SACK1D, TPX2, LY6D, IMPA2, GOLGA8H, PLK1, EVX1, RGS3, LMO2, ZNF362, KIF18B, KIF23, FBXO5, GRM4, NCAPG2, TYRO3, ATAD2, FRAT2, LYL1, VAMP1, KLHDC9, KREMEN1, DDIAS, MIS18BP1, RAP1GAP, HDAC5, AADAC, LRRC20, PTPN7, SCHIP1, BUB1, CHST1, WDHD1, TMSB15B, CHRNA3, INPP1, ORC6, PLCL2, FBF1, FAT4, SNAI2, DPYSL5, LRR1, LCE1F, FRMPD3, ADRB2, KLK6, EBF4, CDKN1C, CCNF, TK1, TENT5B, NLRP6, SGO1, TMEM37, SLC30A3, IL1R2, CENPH, SP5, CDCA2, LFNG, HJURP, CROT, CHLSN, IQGAP3, RGS20, POLA2, RAET1G, FANCD2, FZD2, CENPN, C6orf141, CCNB2, C2orf72, TMEM54, FAM43A, LHB, SRSF2, CDH24, FIRRM, CLIC5, DHRS2, AK9, PPM1D, SPAG5, MCM10, CREB3L4, LRP4, SBSPON, BLCAP, CSRP2, FBN3, STPG4, WNT16, FNIP2, PYCR3, NGEF, IL20RA, TAFA3, SLCO3A1, KLK8, FAAH, PRRT4, PANX2, CYP4F22, CDK2, ANXA4, DLX2, GAS6, GPC3, BMF, TIGD3, SLC22A17, PIGQ, POLA1, EEPD1, YPEL1, CARD9, DMBX1, IKBIP, TMEM107, P3H3, TCTN2, EXO1, ITGB3BP, SKA3, JAZF1, HAUS1, RAD54L, C20orf144, CDT1, LACC1, MAP3K7CL, ORAI2, ARPIN, BTG2, RFX2, INHBB, AKAP19, PPFIA4, SLC25A18, NRP2, PSMC3IP, FHL2, C3orf80, E2F1, DAPK2, TMPRSS5, POLD3, CKMT1B, RABL6, SH2B2, CABLES2, CCDC148, ABCG1, CMPK2, SPRY1, LMNB1, SEPTIN5, WDR90, SDCBP2, RMI1, PBK, AP3S1, JDP2, CLDN3, GPR137C, SLC38A3, PRDM1, RBL1, IGFLR1, PPP1R1A, PADI2, MAMDC2, CACNA1H, SUSD6, ZNF724, TREX1, CCDC74A, DOCK11, FGD1, LRG1, PRC1, HNF4A, DOCK8, CENPF, IFI35, CREG2, RASA4, CEACAM1, GPSM2, ALPP, MRC2, CAVIN3, DENND2A, DLEC1, SLC2A4RG, KIF14, USP1, COL17A1, GOLGA8K, MDC1, ABHD11, PRSS23, NR3C1, HAUS8, SEMA3E, GLS2, POLE2, C1QL1, PMEL, CDKN1B, ART5, CHAC1, CORO1A, LIMD2, CYFIP2, ITGB8, HRNR, IL17RC, PKMYT1, SPARCL1, SGO2, VWA5B2, GASK1B, AUNIP, GEN1, SOWAHD, FAM111B, KNTC1, SULT1A4, CIT, TONSL, FBN1, CENPE, NUDT1, DDX11, MT1F, BIRC5, ANLN, PSIP1, PCDHAC2, ACTA2, STX11, ASPM, MAP1A, ADAMTSL4, RRM1, RTKN2, NRG2, ACACB, COL5A1, MASTL, CCDC74B, RTN4R, NSD2, H2AC20, SAPCD2, CEP131, METTL8, KNL1, CACNA2D2, DBF4B, SSC4D, COXFA4L2, RMI2, AXIN2, WNT11, RHEBL1, ARL14, MIMS2, PRDM8, HMGB2, SUN2, SCN2A, PRIM1, CDC25A, PLEKHD1, SLC5A3, ZNF688, PAX6, ZBTB5, RAD51AP1, RIMKLB, RAB26, FOXA2, ARL6IP6, SLC7A11, ROPN1B, LRRC45, S100A6, CLDN23, TICRR, LEPR, SLIT1, HHAT, DRP2, PHLDA3, TMPRSS13, UCK1, ST6GALNAC3, TNFRSF10A, LDHD, TMSB15A, RBM47, MAGEB17, H4C8, LRRN2, HSPA2, KIF20B, TP53I3, GBE1, CDK1, CEP152, MROH7, COL18A1, P2RY1, RUNX2, TEDC1, SYTL3, RECQL4, CABYR, RNASEH2A, RFC5, PLP2, ZNF100, CIB2, AMDHD2, NUP62CL, ANGPTL4, MDM2, GLI1, NASP, NOD1, SMC4, ASRGL1, OVOL2, NAALADL2, MMP15, FHDC1, TRIM29, INKA2, MBNL3, MCM6, C1QTNF3, PDE6G, CDCA4, CSPG4, RADIL, PRPH, SYBU, FAM24B, CFLAR, CHTF18, H2AC6, RDM1, RASL10A, HCN3, BKGD, PLA2G4C, NFE2, PLEKHO1, PRR15, EGF, OR10H1, MBNL2, HSD17B11, LDLRAD4, CD177, C1orf116, DENND6B, GPR162, RGS9, ANKRD63, STC1, RASGRP2, C12orf57, RASGRP3, ARHGEF39, FRMPD1, INPP5J, KLF2, NUF2, SIGIRR, NUP210, CDC25C, KIF24, HELZ2, NAGA, TCIRG1, PIF1, GINS4, TNNT2, CFAP20DC, KIF2C, MSH6, NMU, CLMP, XRCC1, RNASEH2C, CARMIL3, DCLK1, CPQ, SPRY4, GGT5, RUMY2, RUSC1, FER1L6, KIF4A, FZD1, ESR2, HOXD11, ADGRB2, GNG7, FZD7, CKMT1A, TOR2A, SH2D3C, SHISA8, TSPAN13, LCN2, SULT2B1, GJB4, RUMY3, VSIR, MICALL1, HOXA6, MISP3, MGAM, NUSAP1, NOD2, PDE4C, DNAJC6, TNFRSF13C, CNTNAP1, GMNN, STX6, RIBC2, ZNF395, GK, C9orf40, CAMK2N2, DLL4, CBX4, DNAJC1, RPL22L1, MYOF, FXYD3, AOC1, UAP1L1, ELF5, SHMT1, CAVIN2, ASF1B, IFITM1, PLAU, TROAP, SOCS3, LHX1, BRCA1, SLC26A7, DOCK10

Column: CAM4-14-e70530-s001.xlsx-HCT116_PRI_vs_DMSO-Gene
Genes (410): HUNK, PEMT, WNT16, PADI3, UPK2, RASL10A, PTGES3L-AARSD1, HGD, H4C8, SLC6A12, ACSL6, CATSPERQ, XPOT, ACSM3, CCN2, ASNS, PCP4, PHOSPHO1, DLK2, ZBTB7C, PCK2, KIFC2, VASH1, GPR137C, C1QTNF2, KLK3, SULT1C3, PHLDA1, CLGN, PLA2G2A, PRDM12, SLC22A11, ADAMTS15, NUPR1, TUBE1, SPACA6, ZNF100, CLDN5, PLAT, CCNE2, SLC30A10, DACT3, AGXT, TMOD1, HAP1, CXCL5, HCN4, TAS2R5, FOS, CST6, ACBD7, DPEP1, GALR2, CPA4, INCA1, ADRA2B, FCGR2A, ZFP2, PI3, PTGS1, TEX19, CADPS, CLDN6, KLF15, REEP2, TLCD4-RWDD3, TBXA2R, NPIPB9, PDE4C, GPT2, SLC16A8, CEMIP, KIF21B, FGD2, ST3GAL1, CHRNE, ADM2, KIF5A, NCALD, PDGFRB, SLFNL1, KIF17, NTRK2, HYAL1, OTUD7A, SLC1A5, AKAP12, PYROXD1, PPP2R2C, PALM, TRIML2, LCN15, IL11, LDLRAD1, ADCY5, SPTBN5, SYTL1, ECM1, SDCBP2, TRIM74, FAM246C, RDH5, AFAP1L1, TUBA8, KCNC3, CD7, C10orf95, EREG, NOX1, JDP2, DMGDH, SULT1C2, CFAP58, PLA2G4A, ITGA1, MDGA1, MCOLN3, DIRAS1, NES, EHF, H2AC25, LGI4, CALD1, SPARC, SLC6A9, HPX, FAM111B, NAALADL2, HMCN2, CORO2B, GCNT3, SELPLG, ADRA2C, ENTREP1, MRC2, TPH1, ST6GALNAC3, LGALS4, CCDC150, HOXB2, RFPL2, SLC25A48, CEACAM5, SESN2, BBC3, LAT, ATP6V0A4, PHGR1, CEACAM1, IL11RA, DPF1, FLT1, APBB1, TSPAN1, XBP1, CHRNA1, INHBE, TBXAS1, KCNAB3, CHAC1, TMEM217, VAV3, KRTAP3-1, DYRK1B, BNIP5, NOCT, FGF21, PCED1B, ZC3H11B, POPDC2, CLDN2, TSC22D3, ENPEP, CIMIP2C, LAMP3, TMEM61, DUOX2, PDE3A, ANK2, DBN1, SAMD13, BATF3, KNDC1, PLEKHF1, SLC12A4, TRIM73, ADGRB1, REEP1, NANOS1, GJC2, H2BC11, GPA33, RBFOX3, AOAH, SLC7A11, PF4, DCLK2, PBX3, FAM20C, FBXO24, ANKRD33B, MKX, PPP1R14D, SLC25A42, GARS1, ZC3H12D, TMSB15C, LINGO1, LENG9, ROPN1B, GARIN1A, MRI1, PYCR1, ACP7, CFAP70, SNTB1, ESR2, SCD, LRATD2, GNA14, S100P, MRO, COL1A1, RNF227, IFITM10, SLC22A4, CD177, LURAP1L, ITGB7, IL33, GPX2, SYTL5, SLC5A1, TLCD3B, POLN, CRIPTO, HES2, PDZD2, CILP2, ATG9B, ATF5, MYL9, ITGAX, GSTA4, LRRC75B, PDE9A, TLR9, COL11A2, MATN2, GZMM, LCAT, RASGRP3, FAIM2, CELF5, TRIB3, PLCH1, ST6GAL1, TMEM141, MAT1A, MAF, CACNA1G, MYOM1, EDN1, SDR16C5, ANKRD1, PHACTR3, IL32, ACTA1, GP1BB, RGS22, YARS1, SLC43A1, CERS1, FUT3, APOL6, PTCHD1, SPATA33, FOXN1, LPAR3, PRADC1, CEMP1, RUNDC3B, CFTR, MAPK8IP1, MSLN, DDIT4, CSPG5, LHFPL6, BRSK1, DAPK2, SCARF1, NBPF1, MCAM, CCDC146, PSAT1, PHGDH, TMEM175, UCN2, PRSS2, CAVIN1, SLCO2B1, MYH11, GPRC5B, ZCCHC12, RIMKLB, EBI3, ULBP1, TTYH1, SCG5, SPACDR, SLC23A3, UFSP1, MEIS3, CA12, RPL22L1, TRIM31, ABCA13, IZUMO4, SLC16A4, SPRED3, C11orf71, ARMH4, MAP7D3, AKR1B10, PELI2, CKMT1B, CCDC121, HTR1D, MYBL1, MYH7B, NEK5, TCP11L2, CXCL3, STX11, IGFBP3, QRICH2, SERPINE1, CATSPERG, CPA6, CCN1, CASKIN1, SLC8A1, NKPD1, SULT1A4, LYPD5, ANGPT1, KRTAP2-3, COL9A2, APOE, ST6GALNAC1, UPK3B, CALML6, THBS1, PTPN7, PNMA2, CST1, PTP4A3, CGB7, FAM13B, FBXO17, APLP1, CENPS-CORT, SIDT1, NPFF, DQX1, TTLL1, PPP1R1B, AKR1C2, UNC13A, KLRK1, SOX15, PDE6G, SGK2, KLHL24, CKMT1A, SLC2A3, SLC2A13, KCNQ1, VIL1, OAF, CARNS1, VWA5B2, LDHD, ADAMTS19, SPIB, DNAH5, KLK4, DEPTOR, MAML3, AXL, GNG13, EMX1, ARHGAP9, PTPRCAP, PLCB2, SLC7A5, SPOCD1, NFASC, C5AR1, VLDLR, PADI1, PDK4, SPOCK2, TPM2, ABLIM3, DAB2, PLIN4, RHBDL3, REG4, FGD5

Column: CAM4-14-e70530-s001.xlsx-DLD-1_Oxa_vs_DMSO-Gene
Genes (1133): MVP, DPF1, SCUBE1, RGS22, ZC3H6, HMCN2, CCND3, LENG9, ERP27, THBS1, TCF7, MAML3, ADAMTS15, BDNF, HYCC1, PRTN3, SLC43A1, EMID1, XBP1, NXF1, WNT16, IL11, SURF2, DNAAF1, SLC25A45, FHDC1, RHOBTB1, THAP2, HUNK, INAFM2, XPOT, FAM246C, LIG3, SPOCD1, TSNARE1, SERPINE1, HERPUD1, TFAP2E, TSKU, SLC2A12, RAD9B, BTN3A2, AREG, DCHS1, FBXO36, CFAP119, CLDN5, NOTCH4, CAPN3, RYR1, KRT10, NCAPH2, XRCC2, PYROXD1, ADM2, AUH, ESAM, SEMA3G, MRC2, S1PR5, ZNF572, CACNG4, FUT3, SAMD13, DAB2, TNFAIP3, LDHD, NFE2L3, RAD51AP1, CACNA1G, DORIP1, CLIP2, KATNAL1, KCNAB2, CSPG5, CST1, DBN1, MYC, GALR2, KIAA0513, PIK3R5, SLC25A19, H2AC25, KCNJ5, KLRK1, PLXNA3, CGRRF1, SOX18, CCNG2, ATG9B, UPK3B, DHFR2, PYCR1, PPIL6, ABCG4, RAET1G, SLC35G2, ZNF620, FXYD1, SKIDA1, PRSS12, C11orf71, HEPH, LMTK1, TMTC4, TMOD1, ACTA1, LRRC23, ENO3, RGS9, BTBD3, SDR42E1, ECM1, CLDN1, TMEM79, USF3, TRPS1, VPS37D, SERHL2, AKAP5, VASH1, GPT2, UNC5B, LONRF2, ASMTL, NTF4, LFNG, CD68, AKAP12, FGD5, C1QL1, LRRN4CL, PALM, H3C15, SHOX2, NPB, RASA4, C1QTNF2, CEACAM1, CST6, SOWAHA, SYNJ1, CENPU, RAB38, S100A5, PREX1, MYO1A, TMEM191B, PDE3A, SDSL, TMEM175, TACSTD2, ANKRD2, GDF15, ARHGAP33, MMP11, LZTFL1, SYTL1, PRR19, PTGER2, FBN1, GPR137C, PRADC1, ENOX1, MYH16, RRM2, CCDC121, HLF, DLX2, CARS1, DMBX1, COL7A1, TMEM154, ZC3H11B, AMN1, SH2B3, RGS6, SSTR5, MSLN, SLC16A4, SYT15B, PDE4C, ADAMTSL2, SH3RF3, CDH13, NRP1, PBXIP1, TMEM217, DIRAS1, TRAIP, KBTBD7, DEPTOR, HOXA2, CCN2, ETNK2, STX11, SOCS1, REG4, NKX2-1, FRAT1, PRODH, ENHO, CNTNAP1, RSAD1, AKAP6, SULT1A4, LGI4, TGM2, CARNS1, DTL, WDFY4, FBXO2, ROPN1B, IFI27L2, NTRK2, PDZD2, MAPK8IP1, ERRFI1, WAS, MUC13, SESN2, DNAH6, PTP4A3, ACY1, MATN2, CDCA5, IL11RA, TMPRSS6, IDH1, HOXC9, GLIPR2, CLDN6, FGF18, IGFBP3, BANK1, TPM2, DQX1, PRSS53, SLC38A3, LY6G5B, LZTS1, RAPGEFL1, F10, KCNJ8, CFP, KIF5A, TIGD3, TMEM191C, TCF19, AGAP2, FBXO6, ATF4, SSC5D, MDGA1, SPACDR, EHD2, HSPA1L, NTHL1, CNTNAP3C, REC8, CCDC61, MAP1A, PTCHD1, TRIB3, TUBA8, ITGB7, CGB7, SLC38A2, LOXL3, MYOM1, LRRN4, SCD, TDRD3, SLC25A48, CYP46A1, FAM13B, ULBP2, LEPR, LONRF1, CDC25A, SLC39A11, SERTAD1, PIF1, PDK4, MOK, STAC3, KBTBD8, LIFR, TMSB15C, TRPV3, TGFBR3L, TG, NABP1, ZNF185, SLC12A4, FAM111B, AP1S1, CPA6, CAVIN1, FRMD3, NOXA1, PABIR3, KLK3, BCL2L2-PABPN1, SLC1A5, HMGCS1, JAZF1, PI3, CCNE1, LYL1, SLC22A11, TNFRSF1B, TMEM63C, PTPN7, ADAMTS16, CEBPB, ITGA7, CLDN9, SCNN1D, BTC, COPZ2, SLC2A3, SKA3, CYS1, GP1BA, NAGLU, CASTOR1, EIF4B, FGF21, PRDM1, CD8A, HOXB13, AAMDC, GPSM3, NKPD1, FBXO17, SGK2, CERS1, SPATA33, CD274, PLEKHD1, CADPS, DOCK10, EXO1, ZBTB22, CATSPERG, PTPN13, SLC7A5, IL32, SLC22A4, FOXD1, FXYD6, CIP2A, SLC5A1, NOCT, SDCBP2, NFE2, LRP4, SLC16A13, ST6GALNAC3, ACVR2B, BACC1, CFAP70, PNMA2, RUNDC3A, DAPK2, PALLD, REEP1, TAS2R5, FAXC, TUBB6, CLYBL, HNF4G, RSL24D1, ITGA2B, ZCWPW2, ENPEP, AGXT, GGT7, VLDLR, ETS1, URGCP-MRPS24, KCNQ1, PHGDH, TBX1, IFRD1, PLAT, ASB16, FAM78B, LOXL1, ZNF878, ARHGAP9, NRG4, DRAM1, RNF207, SPRY4, YPEL2, AKR1B10, FOXO4, THOC6, C21orf58, NEIL3, ACSM3, TTC36, WNT9A, MAB21L4, TMIE, C1orf54, TLCD4-RWDD3, OTUD7A, SERPINF1, FGF11, ST6GAL1, H1-0, PEX11G, ACVR1C, ZNF420, DZIP1L, RBM44, ZDHHC11, OBSL1, FAM151B, PHLDA1, LHPP, FDXACB1, PSCA, PKMYT1, RPIA, LGR6, OPRL1, SMPD1, KCNG3, CPA4, EGR3, ST3GAL1, POU2F2, DISP1, PRICKLE1, FANCI, GPRASP1, ABLIM3, EFHD1, SCARF1, IFITM10, SIX1, HES2, JCAD, SPRYD3, PHOSPHO1, MARS1, FCRLB, FAM50A, CYBRD1, PPP1R18, VIL1, CTTNBP2, GFI1, ELMO3, ESR2, ODAD3, LMF1, GCNT3, TMEM25, RAB9B, GRIN2C, DNAJC12, EIF4EBP1, GPA33, CCDC102A, C19orf38, HOXD11, PJVK, DIAPH3, RBM43, DNAH5, CHRNB1, PLA2G4C, IFT22, UFSP1, EPPK1, CFAP251, TXNRD3, ZBTB7C, MID1IP1, DDIT4, ICAM1, EBI3, ZDHHC14, ZMYND15, ZNF718, TBR1, DCLK2, LHX2, SLC25A42, CELF5, C4BPB, RGL3, BRIP1, EML1, CEL, PTCHD4, DUOX2, H1-10, REEP2, CAPN5, ZNF333, ERFE, NDRG2, SOX15, B3GALT5, PDE2A, KCP, SPACA6, RASSF1, SIDT1, OAF, SLC6A12, UAP1L1, GLDN, PLAAT5, SPARC, APOE, DDX60, GOLGA8K, MSH4, STRIP2, RHBDD1, ERMARD, HDHD5, VEGFA, PLCH1, FRAT2, KIFC2, SLC38A5, RHBG, IGF2BP1, RNF227, INSIG1, BCL2, NAALADL2, UGDH, S100P, TMEM92, PLCB2, FGF22, FSTL1, MSN, PRDM12, CKMT1B, HBP1, UPK2, MDK, TNNI2, RIBC2, BRSK1, SLC33A2, NPIPB9, HECTD2, PDE6G, ZFP36L1, RTKN2, E2F1, NDRG1, LAMP3, C1R, GPX2, DRD1, PLA2G2A, MCM10, CA12, TBC1D16, SREBF1, GSTA4, IDNK, CARD9, KCNC3, MCAM, DYRK3, SCML1, BAIAP3, ZNF10, ESPN, PYGM, ZNF780B, PELI2, CATSPERQ, HPX, ABCA13, FOXL2NB, NCAM1, RNF125, TBC1D3D, CLDN2, BATF2, SLC8A1, LAMB2, CCDC150, GPSM1, MYL9, FAM20C, CD83, SLC23A3, C16orf86, PTGES3L-AARSD1, IQGAP2, IL36RN, ZWINT, EPOR, ACBD7, PRSS2, TCF7L1, CHRNB4, TBXA2R, FSBP, ZNF26, PEMT, ASB13, RHBDL3, KLF15, NT5C, UBXN11, C17orf107, MIB2, CSRP2, PLA2G4A, MAP7D3, ZNF461, SRRM5, ZDHHC11B, TRAPPC9, GOLGA8B, CTHRC1, AKNA, APLP1, CDK18, STEAP3, ADRA2C, TTYH1, TMCC2, DNAH12, GRIK4, SOCS3, MTHFD1L, RBFOX3, ZCCHC12, GEMIN8, CNOT12, PRRT2, PLPPR2, AKR1C1, PRPH, KCNG2, SUCLG2, SACK1A, CLSPN, MFSD6L, KIF17, GP1BB, RASL10A, ADGRB2, SEPTIN3, CYP2J2, DACT1, CXCL3, NEMP1, HGD, LRATD2, BBC3, MAT1A, RUNDC3B, SCG5, CXCL5, TMOD2, ZNF527, ZSCAN12, FAM222A, DYNLT2, TCEA2, C16orf46, NNAT, EREG, RCBTB2, AMDHD1, ABCC2, ZNF114, SLC25A6, TUBE1, EHF, CALB2, NPHP1, ANKLE1, MORN2, CYP4F3, GPR162, BAIAP2L2, MT2A, TBC1D10C, RAB3D, TNFAIP2, PDGFRB, TBXAS1, ATL1, CCDC154, TRIM73, QRICH2, TMEM141, ENO2, NFKBID, APOBR, AARS1, FOXD4L1, DACT3, CALML6, APBB1, CXCL2, CPM, ZC3H12D, DLK2, USP11, SLFNL1, TTC39B, C2orf92, CCDC149, PAQR8, CCDC15, LHFPL6, ZNF396, RASAL1, CKMT1A, SNTB1, PLA2G4F, CHRNE, CFAP43, DLX1, KCNQ5, ROR2, KISS1R, PHGR1, SPRED3, SPNS3, FHIT, CDKN2C, MCOLN3, TUFT1, LYPD5, TMSB15B, CAV1, GDPD1, NOP53, ISL2, FAM228B, FBXO32, PHKG2, RNASE4, BEND6, LCAT, CHAC1, CHRD, ATP6V0A4, AXL, PSMB9, PPP2R2C, FGF2, UCN2, TSC22D3, TRIQK, ARSJ, SLX1B, SYTL5, RUMY4, TMT1A, UBA7, ESCO2, PKD1L2, DOCK11, DPEP1, GRK4, KLRC3, GGACT, KRTAP2-3, ZNF107, SEC24D, RPL3, ERVK3-1, SCEL, PDE9A, CCDC106, LRRC75B, MAGEA2, FOLR1, INHBE, TYMP, KLF9, ANKRD1, CALD1, GNAZ, NPIPB6, EFNA2, LURAP1L, AXIN2, TCHH, SH3PXD2A, SAMHD1, SDR16C5, MYH11, CLGN, ATF5, RP1L1, EGF, ITPKA, DISP3, CFAP58, SAMD15, NES, ZFP14, PTGS1, TLE2, CEMIP, WDR76, GPC3, GNA14, SLCO2B1, H4C14, PCK2, FBXO5, ADCY5, VGF, TRIM36, ST6GALNAC1, MAP3K14, ANG, TGM1, MUC1, GLDC, DYRK1B, PADI1, AKR1C3, PBX3, TSNAXIP1, C5AR1, CTH, NUPR1, KDM7A, HTR1D, ZCWPW1, TGFB1I1, CD7, METTL27, AKR1C2, TNFRSF13C, TNS4, SYNGR3, PCDHGC3, TCP11L2, NANOS1, CASKIN1, DCLK1, PMEPA1, FOXD4, QTMAN, TLCD3B, RAB30, HSPA13, CAPS2, HSD17B4, VWA5B2, RDH5, CENPO, DNASE2, FOXN1, MOSPD1, FRK, ZNF132, TOGARAM2, SYT13, GJC2, GARS1, CYP1A1, MTHFD2, SPEG, LDLRAD1, IRX5, GARIN5A, ACADS, CD177, MYBL1, RASD1, MMP19, PLLP, TMEM255B, PRDM16, TRIM35, MRI1, CCDC28B, FGD2, SCNM1, MRNIP, GNG13, POPDC2, ANKRD33B, CBR3, GPRC5B, TSPAN1, MEIS3, TNNT1, SEMA5A, ANK2, KLHL24, YARS1, KLHL30, NUTM2B, PLEKHF1, SPIB, PSPH, PRRT1, ACSL6, SLC16A8, OPLAH, IZUMO4, TTLL1, MINAR1, COQ8A, PLEKHM1, RAD51C, TP73, ESRRB, CREG2, SQLE, SMPDL3A, CCN1, COL1A1, DPH6, CORO2B, PKDREJ, KRTAP3-1, ASNS, HOXB2, PHYKPL, ITGA1, VAV3, GRAMD4, PCSK9, C19orf73, CCM2L, FADS2, MACROD1, H6PD, KCND1, CDIP1, PDE10A, B3GALT4, INCA1, C6orf120, UGT1A1, SLC6A16, MKX, SIRT2, PLAGL1, ZNF324, ABCA12, ZNF25, MSMO1, MAP6D1, PLGLB1, BEST4, GNE, TBL1X, WDR97, FLT1, B2M, FERRY3, ZNF789, TMEM38A, ADAMTS19, OVOL2, PTGES3L, SELL, ELAPOR1, LGALS4, LMF2, SLC6A9, ZNF100, UQCC5, PCCA, EDN1, TUBA1A, OMA1, LRRN2, NBPF1, AMH, NEK5, OLFML2A, DIPK1B, LEAP2, TMEM200B, CEMP1, TRIM74, C4A, SLC30A4, CECR2, CCDC148, HCFC2, ANGPT1, SLC7A1, KIF21B, DENND2C, APOL6, ATP8A1, NPFF, PSAT1, KLRG1, SYNE1, CD37, RIMKLB, PPFIA4, SPTBN5, LVRN, NUDT3, LGR5, BTN3A1, FN3KRP, HYAL1, NUDT18, PXMP2, PTPRU, KCNB1, NRBP2, GARIN1A, TEX19, SIGLEC15, PIR, TRIM31, E2F8, CLDN7, FRMPD1, RAB43, HAP1, USH1G, SELPLG, PSMC3IP, VAMP1, SLC30A10, PPP1R14C, PEAR1, KIF7, BLTP3A, LAT, MASP2, ENTREP1, SPRN, CKLF-CMTM1, FAIM2, DGCR6, MMP23B, MAF, CILP2, TEX14, EFHC1, ZNF385C, PCED1B, AOAH, GAMT, SPATA6L, PLIN4, FLT3LG, CCNE2, CACNA1I, PF4, KCNAB3, KNDC1, BRICD5, ABLIM2, CEACAM5, VAV1, CTSD, SULT1C2, MFGE8, SLC7A11, FAR2, NOX1, EDAR, PCDH7, MYH7B, RASGRP3, ECSIT, APOC1, RPL22L1, FAM229B, COL11A2, CHRNA7, PAX6, CCDC146, CFTR, BNIP5, H4C8, KIAA1614, PRICKLE4, GPR143, TLR9, NKX3-1, PHACTR3, CAVIN2, CUTC, ARC, EPRS1, CCDC80, AMIGO3, INKA1, COL6A1, ACSS2, IL33, JDP2, SLC16A6, RASA4B, ALDH1L2, KCNK7, UNC13A, HFE, ACP7, ULBP1, GRIK5, RASGRP2, ITGAX, TNNT2, TPH1, ZNF624, FASN, DNAJA4, ATP8B4, FFAR4, GRB10, HSD3B1, CDC6

Column: CAM4-14-e70530-s001.xlsx-DLD-1_PRI_vs_DMSO-Gene
Genes (97): PRSS2, PLA2G2A, FZD9, S100P, KLHL30, NGEF, LGALS9, MAP3K15, PHGR1, IL23A, INPP5D, PADI1, RPL36A-HNRNPH2, KLK8, PRSS36, FHAD1, URGCP-MRPS24, SH2D5, GET1-SH3BGR, SRGAP2C, PCDH19, NPHS1, LRIT3, GRM4, MS4A15, GAL3ST1, KRT86, CD70, TBC1D3B, SLC6A16, CHRNB4, SLC26A7, RASA3, FMO4, B4GALNT1, PLGLB1, PELI2, FGF9, CRIP2, NOS3, GPM6A, CALML6, HOXB2, GPR146, OTUD7A, MPIG6B, JAKMIP3, DLX1, FAIM2, FGF21, FBLN1, SCARF2, LYPD5, ABCA4, MYO15A, NUTM2B, LIMS2, MILR1, TRIM72, CRIP1, H4C12, SYT13, ASIC4, APOE, RNF112, CKMT1B, C5AR1, GRIK5, MPZ, F10, ATP6V0A4, DQX1, KIF5A, IFI27, HSD17B6, CAPN12, OLFML2A, RP1L1, PTGES3L, SNAI2, SLC49A3, FOXN4, ZNF132, TERT, ANK1, ACTA1, RHBDL3, FOS, VAV1, TMEM92, KCNG2, GPNMB, CCNP, SAXO2, PLCD4, NUPR1, TRIM74

Column: CAM4-14-e70530-s001.xlsx-DLD-1_Combi_vs_DMSO-Gene
Genes (475): HPX, PHOSPHO1, TMEM37, COL20A1, RPL22L1, UPK2, SPEG, CCNE2, KCNC3, ABCA13, TRIM73, DYRK1B, TAS2R5, AKAP12, SLCO2B1, PHGR1, MUC4, CD68, RNF227, S100P, KIF5A, WNT16, ADRA2B, MDGA1, ACTA1, SLC30A10, ECM1, ZEB1, CD7, KLF15, SLC22A11, GPR137C, ST6GAL1, CIMIP2C, CEMP1, TTC36, ACP7, DMGDH, LRIG1, NTRK2, HOXB2, SLC2A3, MAML3, DAPK2, ZFP2, SESN2, POLN, CFAP70, SLC7A5, NOX1, SLC5A1, PAX2, ITGB7, SELPLG, LCN15, KRTAP3-1, SAMD13, TG, NUPR1, TRIM31, PI3, PDE9A, CGB7, TBC1D3I, SPATA33, PALM, EMX1, REEP1, UPK3B, TLR9, AXL, AKR1B10, PPP1R14D, LAMP3, SLC7A11, POPDC2, ADAMTS15, TSPAN1, EREG, MRC2, PDZD2, AOAH, PLA2G2A, FGF22, TBXA2R, CA12, NKPD1, PLAT, MKX, INHBE, FBXO17, CFTR, OAF, BNIP5, CCDC146, HYAL1, PSAT1, TRIM74, SLC6A12, CNTNAP3C, MATN2, ARMH4, PLIN2, SLC8A1, C11orf71, KRTAP2-3, TPH1, CALB2, SLFNL1, CILP2, MCAM, EHF, LRATD2, AGXT, ZNF100, GARS1, PYCR1, CLGN, GJC2, HTR1D, ADAMTS19, IZUMO4, PPP1R1B, NPFF, APOL6, CXCL3, PYROXD1, ANKRD1, SOX15, PTGS1, GP1BB, UFSP1, SAMD14, SGK2, CD177, ROPN1B, PCDHGC3, CST1, GPT2, FUT3, PDK4, ADRA2C, LINGO1, PLIN4, CHRNE, TCP11L2, PRPH, DQX1, PTCHD1, SDR16C5, NPIPB9, GPM6A, TMEM240, FAM157D, IL11RA, TTLL1, TPM2, RUNDC3B, DBN1, RGS22, HAP1, FGD2, PPP2R2C, APOE, PCED1B, FAM13B, SCARF1, SPRED3, PLA2G4A, ENPEP, KLRK1, NFASC, TBXAS1, PTGES3L-AARSD1, CXCL5, LGALS4, UCN2, CCN2, ADCY5, LYPD5, ANK2, TMEM61, KLK4, TRIB3, AKR1C2, SYTL5, GCNT3, INCA1, C2orf92, NANOS1, CORO2B, FLT1, TLCD3B, SLC16A6, SPACA6, LPAR3, SLC2A13, CHRM4, KIF17, MYH11, ULBP1, VAV3, C19orf73, CHRNA1, CKMT1A, GNG13, CRIPTO, HSFX3, HUNK, CPS1, PRDM12, PHLDA1, CALD1, AKR1C1, SLC16A4, SLC25A48, IMPG2, CLDN6, CHAC1, TTYH1, H2AC25, CARNS1, SCG5, SPTBN5, MYL9, EDN1, ST6GALNAC1, MYOM1, CD163L1, ACSL6, OTUD7A, MRO, CSPG5, H4C8, ACSM3, CFB, TMOD1, BBC3, ZBTB7C, SNAI2, PPP4R4, SLC16A8, SPARC, TMIE, SIDT1, PEMT, NCALD, CASKIN1, GPA33, CEMIP, CALML6, RFLNB, TMEM175, PADI3, C10orf95, TMEM217, PHACTR3, SPACDR, PLCB2, EBI3, KCNH3, LDHD, NOCT, RASL10A, PRF1, GPAT2, ADM2, PDE4C, MYH7B, DLK2, SULT1A4, NAALADL2, MAPK8IP1, LURAP1L, IFITM10, CLDN5, ZC3H11B, CATSPERQ, ABLIM3, SLC22A4, FAM111B, RHBDL3, SCD, PTPRCAP, COL1A1, SLC6A9, KLK3, PTPN7, SLC25A42, PBX3, PCDH19, ANGPT1, KNDC1, NEK5, LDLRAD1, RPL36A-HNRNPH2, RBFOX3, ANKRD33B, XBP1, FAM246C, UNC13A, SLC43A1, DACT3, SNTB1, SULT1C2, KIF21B, RFPL2, LRRN4CL, APLP1, PRADC1, BATF3, CCN1, SACK1A, MSLN, CPA6, PF4, ABCA12, YARS1, PLCH1, GPRC5B, APOBR, GNA14, STX11, SLC23A3, CYP46A1, SLC12A4, ZC3H12D, ENTREP1, APBB1, RIMKLB, ATG9B, REG4, GSTA4, PKD1L1, PTP4A3, MAF, GPX2, FCGR2A, LENG9, NES, CFAP58, HGD, MAGEB2, XPOT, CACNA1C, PNMA2, AFAP1L1, ITGAM, SLC22A31, PLA2G4C, TSC22D3, CATSPERG, SULT1C3, FOS, TMEM141, LHFPL6, FOXN1, MRI1, FBXO24, ST6GALNAC3, VWA5B2, PADI1, SLC1A5, BRSK1, CPA4, TMEM88, FGF21, LGI4, IL33, DNAH5, IGFBP3, CST6, CEACAM1, GRM4, CCDC150, SDCBP2, CELF5, C5AR1, ITGA1, LRRC75B, ESR2, NBPF1, TMEM40, LAT, GALR2, IL11, MEIS3, TEX19, TUBE1, KLHL24, FAIM2, ARHGAP9, DIRAS1, REEP2, VLDLR, USH1C, KCNQ1, MMP28, ACBD7, SPOCD1, ECHDC3, DDIT4, ATP6V0A4, QRICH2, MCOLN3, MAP7D3, ZCCHC12, RBM44, GARIN1A, CENPS-CORT, SPIB, IL32, ATF5, COL9A2, CLDN2, HES2, SPOCK2, HCN4, JDP2, PDGFRB, THBS1, CCDC121, PDE6G, GPR15, HMCN2, LONRF2, PHGDH, TRIML2, SP9, PCK2, TUBA8, DPF1, CADPS, KIFC2, FAM20C, CAVIN1, TMSB15C, H4C15, VASH1, DRC12, SERPINE1, PDE3A, FGD5, SLC6A16, DAB2, H2BC11, DCLK2, ITGAX, DPEP1, ST3GAL1, ADGRB1, MAT1A, DEPTOR, LCAT, KCNAB3, VIL1, GAL3ST1, TLCD4-RWDD3, DUOX2, PCP4, PELI2, ASNS, CERS1, RDH5, GZMM, SYTL1, PRSS2, COL11A2, RASGRP3, C1QTNF2, CACNA1G, PLEKHF1, CKMT1B, MYBL1, CEACAM5
